Paper: PMC3718760
Source: Rummagene, which extracts columns of genes from supplementary tables. Genes are given as human symbols even where the study used another organism, and not in the table's order.

Column: pone.0069490.s007.doc-0-Gene
Caption: qRT-PCR were designed using Beacon Software (Premier Biosoft, CA) to span exons if possible (**Table S4**)  Primer sequences for real-time PCR reactions and product sizes. (DOC)  Click here for additional data file
Genes (13): RPLP0, USP29, TSSC4, IGF2R, GAPDH, NNAT, PEG10, CDKN1C, IGF2, UBE3A, RTL1, NAP1L5, MKRN3

Column: pone.0069490.s006.doc-0-Gene
Caption: siRNA-injected embryos revealed 51 genes that were differentially expressed between the two embryo groups (**Table S3**)  Genes that were differentially expressed between sham and injected embryos using RNA-seq. (DOC)  Click here for additional data file
Genes (39): RARRES2, IFI6, CCNL1, XCL1, CIB1, OLR1, KIF7, RNASEH2A, PLSCR1, ETHE1, RNASE1, NID2, OGT, GLCCI1, LUM, BIRC3, IFI27, BMP2, PLOD2, GJA1, UCHL1, AP2S1, TPRG1L, CCDC80, AMY2B, ISG15, SRM, WBP1, VIM, SLITRK2, FAT1, GATM, CDH2, CSRP3, PHACTR3, TST, SLC7A4, FAM110A, BID
